Source: Rummagene, which extracts columns of genes from supplementary tables. Genes are given as human symbols even where the study used another organism, and not in the table's order.

Genes (17): ACAA2 ALAD CES3 EIF2AK1 FBLN5 FGFR4 GABRB1 GNRH1 IGFBP6 LCT LIM2 PSMA4 RAMP2 S100A4 SERPINH1 SLC25A11 TSPAN8
Column: 1755-8794-7-46-S1.xlsx-Terms_for_down_regulated_Gene-Unnamed_14
Caption: up-regulated genes were involved in two functional clusters with an enrichment score of over **1**  Additional file 1Terms for up regulated gene  Click here for file

Genes (16): ACAA2 ALAD CES3 EIF2AK1 FBLN5 FGFR4 GABRB1 GNRH1 IGFBP6 LCT LIM2 PSMA4 RAMP2 S100A4 SLC25A11 TSPAN8
Column: 1755-8794-7-46-S1.xlsx-Terms_for_down_regulated_Gene-Unnamed_15
Caption: up-regulated genes were involved in two functional clusters with an enrichment score of over **1**  Additional file 1Terms for up regulated gene  Click here for file

Paper: PMC4128536
